Paper: PMC7502436
Gene lists read by software from the paper's tables and supplementary files (Rummagene). Names were converted to human gene symbols, whatever the organism studied; row order is not kept.

Column: NIHMS1578679-supplement-2.docx-0-Antibody
Caption: photocleavable linker to unique oligonucleotide readout on the nCounter platform for a quantitative measure (**Supplemental Table 1**)
Genes (27): CD8A PDCD1LG2 TNFRSF18 LAG3 IDO1 CD276 IL7R CD80 CD68 PTPRC HAVCR2 ICOS TGFB1 CD27 CD44 GZMB CD40LG STING1 ARG1 CD4 NCAM1 CD274 CTLA4 SMN1 VSIR CD40 CD86
